Source: Rummagene, which extracts columns of genes from supplementary tables. Genes are given as human symbols even where the study used another organism, and not in the table's order.

Genes (5): C2 C3 C4A C5 C6
Column: sensors-25-06158.nxml-Table_A2-Color_ID

Paper: PMC12527097
